Paper: PMC3833220
Gene lists read by software from the paper's tables and supplementary files (Rummagene). Names were converted to human gene symbols, whatever the organism studied; row order is not kept.

Column: bjc2013635a.nxml--Gene_name
Caption: genes (P<0.05, |FC|>0.58) gave 42 genes that are specific for the STA-ET-7.2 cell line (**Table 1**)  STA-ET-7.2-specific genes related to p53 and apoptosisMST4PCDH7TMEM35ENPP4RGS4FAIMARL4AMYCNOBSL1ELOVL6PIRMAP7D2VEGFATOXEPHA2CANXCMBLSELENBP1PKIBCACNA1GCRISPLD2HOXB2GLIPR2COL9A3HSPA12AGSNKIAA1217SATB1APOL6GNAQKANK1FRYEGFRRHOBPCSK9ANK3FMODFSTNTN1PENKADMINSM1
Genes (42): ADM, ANK3, APOL6, ARL4A, CACNA1G, CANX, CMBL, COL9A3, CRISPLD2, EGFR, ELOVL6, ENPP4, EPHA2, FAIM, FMOD, FRY, FST, GLIPR2, GNAQ, GSN, HOXB2, HSPA12A, INSM1, KANK1, KIAA1217, MAP7D2, MYCN, NTN1, OBSL1, PCDH7, PCSK9, PENK, PIR, PKIB, RGS4, RHOB, SATB1, SELENBP1, STK26, TMEM35A, TOX, VEGFA
